Paper: PMC10527058
Source: Rummagene, which extracts columns of genes from supplementary tables. Genes are given as human symbols even where the study used another organism, and not in the table's order.

Column: cancers-15-04665.nxml--Proteins_Identified_in_Network
Genes (5): CLTB CAD GRN APP BOD1L1
